Paper: PMC6437638
Source: Rummagene, which extracts columns of genes from supplementary tables. Genes are given as human symbols even where the study used another organism, and not in the table's order.

Column: mmc1.docx-1-Target
Genes (5): CCL2 GAPDH LBP TNF LEP
